Paper: PMC13507597 (part 1 of 2)
Gene lists read by software from the paper's tables and supplementary files (Rummagene). Names were converted to human gene symbols, whatever the organism studied; row order is not kept.

Column: ART-78-1837-s003.xlsx-Supplementary_Data_1-GeneID
Genes (2379): PMP22 PLXNC1 PAPSS1 PLPP3 NEU1 GXYLT1 SNX13 MYADM H1-4 LNPK NIPAL2 PTPDC1 TUB RIPOR2 TRAK2 HSF4 SMAP2 HOXC6 SULT1A4 FAM241A STK32B PTGER4 PSPN MAP2K4 INSRR MYO5B TENM2 MZT1 WASF1 ETFDH WSB2 CYP7B1 PGM3 MT1E MEIS3 B3GNT2 DRAM1 FGD4 NTRK1 MYH10 ARIH1 CNDP2 PROS1 MEA1 COL5A3 LAMTOR3 ATRX SIRT1 SLC22A4 CUL2 SAMD8 AMDHD2 BDKRB1 ZNF503 GPC1 RMP64 CSMD2 LGI2 ACADSB S1PR2 LINGO1 BRPF3 VPS26C OSR1 USP32 CDK6 NEMP2 ABCA6 GALNT9 LMNB1 SLC25A11 GNL3 PARP6 ATMIN CACNB2 SEMA5A CHRNB2 USP18 PHGDH KLF13 C3orf80 POLR1B TOP6BL ASF1A WNT9A MEGF6 EDNRA MBTPS2 RBSN INA FAM219A NDUFAF3 BARD1 CTTNBP2 BDH1 CCDC82 TTC3 PCTP DCTN4 SNRNP25 NAE1 ABAT PARD6G STON2 MAPK9 MAP3K11 F2RL2 SLC3A2 NRAS UFM1 L2HGDH DCHS1 BATF2 RAB43 C1orf56 TNIP3 BLOC1S5 ANKRD52 CORO2B POMT2 GLMP CACNA1G COG7 DCPH1 SLC25A30 CHSY1 CEP44 NRBP2 RPS16 PDE8A TSPOAP1 C2 SLC35F5 RAB11FIP5 PYROXD2 TACR1 SPATA18 GGA2 CALHM5 APOL3 ANTXR1 MIMS1 TFAM TMEM109 BRSK1 TRA2A CLCN6 ETS1 RBBP8 PDE1C HIC2 FBXL7 NDE1 RGS11 FGF13 SLC16A4 INKA2 EEF1A1 AZIN1 NCOA3 PTPRJ TGFB2 CYP1B1 TMEM106C SLC2A1 TBX2 BAG3 IPPK KHDRBS1 PIANP PDGFRL PDE4B ZNFX1 STMN1 TLR4 IKBIP CRTC3 TXN ADCY9 CLEC3B GNPAT NPR3 NUDT2 SLC10A3 B3GNT5 TREM1 IL18R1 GMNN APLN HIPK2 ZNF415 RNF144B WARS2 ZNF618 CSDE1 ORC2 ADAMTS2 ATP5MC3 EPS8L1 GFPT1 COMMD3-BMI1 XPNPEP2 TNFSF15 TGFA DONSON GPRIN1 TWF1 ADGRG1 LTBP4 RNF144A IL10RB GPR137B CAMLG SDHC RORA CCDC152 GGT5 SH2B3 NPR1 PTGFR CRIP1 SERPINB9 KIZ STAT2 ID2 COL6A2 IL4R PARP12 ETV4 OSR2 CPT1C PTPN20 HGF MOAP1 FAM167A LTAP1 CNNM4 BTN3A2 ITGB1 IFI27 HMGA2 ZNF423 NCEH1 FBXO48 TFEB ATXN1L UBXN2B DEGS1 CNGA3 MT1X KLF12 KLF7 DGAT2 EGR2 KIAA0408 HSP90AB1 NPTX1 ELN ADM2 PARD3B CELSR3 PREX1 FAM149A ABCA1 SERPINA3 TM2D1 ARID5A PIR DCBLD2 ABCC2 SERPINE2 MAFB STT3B RASD1 CXCL8 PM20D2 SLC4A4 MAGED4 IFT122 GPC4 CLCN4 ZNHIT6 RETREG2 CIMAP1B APC2 FURIN UBE2D1 ZNRF1 INSIG2 SH3BGRL2 SLC19A3 ZNF300 DYNC2H1 TATDN3 NEK4 TNFRSF9 HDAC3 NBEAL2 MTMR2 DOP1B NADK SYT16 FXYD1 CABYR WDR41 ADAMTS14 CYB5R4 SLC23A2 ERCC8 BTBD10 SCARF2 CHM EBF3 DUT HEG1 SLC1A1 CYGB GMDS ID1 CTBP1 AOX1 NTM MAOB IGSF3 PKDCC TBC1D8 OGFRL1 ATF5 PLPP1 ANKRD28 CLDN4 GOLGA7B TMEM245 TMEM205 HTR2A TMEM254 PHLDA2 QTRT2 RPS27L LRRC75A IGFBP2 PDZD4 ARL6IP6 PDLIM1 HES4 TARS2 RAB21 ARFIP2 CRIM1 CD34 TAP2 ENTPD7 TEX9 XYLT1 TMEM41B CYP26B1 TTBK2 ZNF672 RIDA LMCD1 MAP4K4 SAR1A HIPK3 CHURC1 THBD NKRF SMAD9 LRRFIP2 GALNT15 ZNF385A IL34 TMEM204 SLC66A3 PKIA CACNA2D1 SLC33A2 TBC1D12 GSAP FOXP2 PLEKHN1 CDKN2D ARL5A EVI2A SEMA3F CEMIP C5orf15 HS2ST1 BAK1 MACROH2A2 CAVIN1 NDRG3 PPP6C SH3D19 EPDR1 LY6G5B SPIRE1 SCO1 GPX7 IL13RA2 PHF19 ATP8B4 CNTNAP4 MSMO1 G3BP2 SVBP VGF THRA RNF152 HIF1A ZNF274 OSTM1 DNAJC3 TP53INP1 KCNK1 PGR ARF5 MOB3A H6PD LYRM2 CLCA2 ZNF680 COL5A2 ATP6V1C1 EGF IGFBP4 TNFRSF10D C6orf120 SLC17A7 CACUL1 AGO4 PTPRS MYLK NFATC3 USP51 SNX15 AGPAT3 PPP1R14C ENPP5 TESK2 PTAR1 TMEM176A CP ACTC1 RECK IFI6 RNF135 THAP12 TLE2 CA11 ZDHHC13 CCKAR KLHL13 PPARG RPAIN MIEF1 FCHSD1 STRADB PARD6A VPS54 ARL4D HAT1 TSPAN15 AFAP1L1 DLAT ANKRD13B ADGRB1 FNDC3A COL3A1 ATP13A1 RAMP1 DIRAS1 NR0B1 IFNGR2 DDX49 GPR153 SEMA4B SLC25A38 CD9 PLAUR STK26 STK32A C5orf24 TCEAL8 NUPR1 SENP5 TOMM70 TOMM34 MAPK8IP2 PMPCB SYDE1 DDX47 OCIAD1 RTCA TCF4 ARNT2 DUSP7 THSD7A TSHZ1 MFHAS1 TGFBR3 RFC5 ANKRD33B CTSK TMEM132B PSG5 SEMA3B DNER SLC7A8 SRF TMEM171 MAPK8IP1 MOSPD1 CENPV MELK BMPER STAP2 CD58 PPIG ARHGAP20 ARHGEF6 UGGT1 EIF4EBP3 AKAP19 SH3GLB1 SSPN SAMD11 PRSS53 MVB12B DEPP1 PIGO NETO2 LARP4 RPL27A PPARGC1A TRIM47 CNIH3 PXK LRP11 TNFSF18 EDIL3 MRPL38 ISG20L2 CCDC149 DHRS13 AMBP KLF2 TMEM132A BACE1 SSBP4 DPY19L4 GBP2 TSPAN17 USP36 LGALS1 SOS2 GASK1B SPON1 TMEM170B QPCTL SVEP1 PRRG1 LITAF CTBS PLEKHG4 SFXN5 STMN2 ALDH3B1 CDC42BPA BZW1 PFKFB4 SLC16A7 SLC36A1 HTRA4 UBTD2 MAPKAPK3 NAGA DCBLD1 TRPV2 CHST2 YWHAE PPARA NUP160 RMDN2 ZNF219 DCN PLIN4 STK40 PIK3R3 ABHD14B TCF7L1 STC1 FAM20B B3GNT9 ALPL BAMBI RAB14 RUNX1 CTNNB1 ROR2 OGFOD3 OSGIN1 SGMS2 YIPF6 C8orf82 SLC9A6 SRXN1 TLR5 PURA TMEM38B CHST1 QSOX1 CASP3 COL8A2 KIT CDC34 BMP6 XCR1 KANK4 HEPH C11orf96 GALNT1 TXNDC5 DET1 SLC6A9 ST3GAL5 SGPL1 EEPD1 DIO2 IFRD2 MRPL20 EIF3E SLC22A23 LDAH TRAPPC6B PAG1 SLC2A4RG CDH23 PPM1H ERI1 PRAF2 FAM117B C1D GPC6 IGF2BP3 LRRC20 RSAD2 GNG7 ERGIC2 GCLM PRPF31 UBE2Q2 MAP1LC3B2 LAMP1 DSTYK VAMP1 MANEAL ALS2CL SLC8A1 H2BC12 SLC46A3 FDXR IMPA2 ARSI ZBTB47 CMTR2 TMEM141 RGS16 GLO1 ELAC2 RP2 CDS1 ANKEF1 SPCS3 ABCB5 CYP4V2 CXCL5 MFSD11 RPL7A ZBTB37 SYNE2 FARP1 FBXO9 SMIM48 CDO1 TMCC3 P4HA3 ARHGAP22 OLFML2B SLC23A3 CDS2 PMAIP1 DCUN1D1 GPRIN3 KLHL2 HKDC1 SPSB4 S100A10 ANKRD13A UBXN2A ECHS1 BNIP3L FNTB ADPRH CKB CAPN2 DIPK2A RNASEL NDUFB5 EDEM3 AGT NAAA SLFN5 MRPL35 MMP17 RALGAPA1 IER3 NSA2 MT1G CDKN3 BEX2 TMEM87B SOCS2 CDR2L REC8 CD81 DDR2 GYS1 TM9SF3 OTUD7A SELENOT NRP2 ID3 URGCP-MRPS24 SPTA1 VIT SLC35B4 RGS4 DCLK2 YIPF2 BSN HSPA1B TSPAN6 ACAP3 DIABLO TOB2 BOK ITGA10 RNASEH2C TSPAN7 SNX21 MYO15B SLC40A1 B3GALT1 CLGN PSMB8 GPSM2 XRN2 KYNU PTGS1 GPSM3 ADK ANKIB1 SEL1L NF1 EGR1 MLLT11 CASP1 LDB2 TCEAL1 HADHA PCDHGA3 MT1M PRKX UBALD1 GABRE PNCK ESPL1 MCTP2 SLC41A2 PNLIPRP3 BIVM EREG VPS37A PTGR1 BEST1 GALNT7 SLC35D2 CARD10 LMO2 HMGCS1 STXBP6 GALNT4 TLNRD1 PPIC EIF3D WIPI1 SELENOP ZZZ3 RIN2 RPS23 TENT5A SERPINI1 THOP1 DFFA GMPR2 OGN REST SEMA3A VDAC1 SLK IFITM3 ITGA7 TOP1 SIPA1L2 RIMS3 A2M PHF11 TOMM22 MMP13 NFIB PCOLCE2 SLC2A13 MYH11 PLEKHA4 F2R EIF4G3 LGALS3BP TRIM14 KCNN4 CHN1 ABCC6 GDI2 HS3ST3B1 ENPP1 ITGA8 RAB27B SMOC1 TMEM100 KDELR3 RIT1 HIP1R IGFN1 HSD17B14 MRPL15 RASSF2 KIAA0232 NCS1 IL15RA ERLIN2 SEC14L5 NCAPD2 CRISPLD2 ZNF33A FOLR3 DCT EFHC1 NAA20 DISP2 CIAO2A ZNF268 WDFY1 EFNB3 SAMD9 PENK MMP3 TCEAL7 FNIP2 CES1 DRC3 NES CLIP3 DOK5 SCUBE1 RBPMS2 MGST2 HMG20A FMN2 UEVLD CHI3L1 CXCL1 CPSF2 TRAF1 ITGAX SLC1A4 CLU ACSL4 FAT4 ELF4 C3 GLT8D2 MN1 ANKRD44 GJD2 AKR1B1 TIMP3 RELN IFI44L SPOPL PAPPA QDPR NSF FAM168A GPR183 DIXDC1 THBS2 NID1 CDC42SE1 CD164 LVRN NMB TRIM26 VPS41 POPDC1 LPP GREB1 FRMD4B LAMB3 NGEF ABI3BP CABLES1 SUSD5 PAQR7 HEMK2 PAM ZNF559 PAQR4 FADS3 GRIA1 MTHFD2L LRRK2 MYLIP TRADD TUSC1 MMAB IPO7 LMOD1 UBR3 ADAMTS4 NCAM2 GDAP1 CA5B ZNF440 NFASC YBX3 RNF141 RASSF3 FRMD6 KPNB1 RAB13 AKR1B15 HYAL2 HMGA1 RPL31 USP25 CD36 R3HDM1 NREP HPCAL1 PGM1 NSUN3 LYN GALNT13 OCIAD2 NAV3 UNKL PICK1 GLI3 ACSL5 APC ASPN OASL EOGT KTN1 ZNF397 ARHGAP23 IGF2 SCG2 HAGHL SNAI1 DUSP4 LRRC2 MEX3D AGA VAPA POLR1D FBLL1 TEF MAMDC2 BTC GAB1 ERAP1 IRF7 FERMT3 DHTKD1 ADAMTS5 ENOX1 ATP1B3 ACP6 ICAM1 AKR1C3 RPS25 LDLRAD4 SPIRE2 SPTY2D1 ADGRL4 NPHP4 STXBP5 ENDOV YIPF5 IL1RN VGLL3 PPP1R16A CBX7 ALDH3A2 GDF11 FIBIN FOCAD TRIM2 DUSP6 PNMA6A EIF5B NTAN1 GMFB GJA1 CYCS CDKN2A TADA3 C17orf107 TGFB1 B4GAT1 FTSJ1 ALDH5A1 FEM1C UBE4A MRPS27 C11orf87 TMEM200A STOML2 FAM13B KIAA1614 TP63 PHKG1 FOXRED2 STARD13 ARHGAP21 TXNDC12 PPP3CA SLC25A46 ASIC3 PDE5A ITGB8 IDH1 ADAMTSL5 FAM131A NONO RRAGD ATP11C COL1A1 ELL2 NRIP3 SUCLG1 AMT PSKH1 ELOVL6 FAT3 TOMM20 BRD3OS PTPN11 TAGLN PPP1R18 VWF DGCR6 PRSS12 RTN2 MIB1 BBS2 RPS24 ANGPT4 HHIPL2 IL33 ENPP2 ACP2 P2RX7 RSPH3 DNMBP HELZ2 TBC1D3L COL13A1 ULBP3 ADCY8 SLX4 MX1 JMJD4 SLC36A4 PSMG1 CD68 TMEM117 PPFIA3 SLC25A20 CA13 ZDHHC18 FAM53B PRTFDC1 HNRNPH2 PLD1 PDCD1LG2 PCSK6 NYAP1 HDAC6 ITGBL1 ATP8B2 ABCC3 NUP43 RCAN3 TGFBR2 RNASE4 SLC39A11 CBS MICA MTF1 SLC6A17 TTLL11 ISM1 IFITM1 ENGASE OLA1 TNFRSF1B KIRREL1 PCDH12 AP1G2 CNTRL NMNAT2 DUSP3 MYO10 SPECC1 TASOR2 EBP FLT3LG PIK3C3 MAPK11 TTLL7 DGAT1 SMAD5 SIGLEC15 SLC12A8 MASP1 FKTN SMIM7 PLCL1 EZR SMOX CALR SLC25A28 GPHN TPK1 PDZD8 MX2 PTHLH SEMA7A PRKAR2B CPNE2 RRM1 OLFM2 NRM SRPRB SYNPO CASP7 RFX8 MTRF1L KCND2 ST8SIA4 EWSR1 GABBR1 PTPRN2 ARHGAP42 TGM2 FER CEP120 FBN1 PDP2 ZFAND3 NMT2 ATP1B1 PLXDC2 GAS7 POPDC3 ADA VSIG10L CTXN1 NEK3 RPL22L1 FGFRL1 THBS1 MBLAC2 RPL24 PGF PSTPIP1 DAPK2 SLC48A1 ANXA4 SLC14A1 SQOR TXNDC15 SKP2 GSTM3 NR4A3 RPIA SSH3 PRKACB ADCY1 EPOP MLLT3 SLC39A10 VEZT LYST PRPF38A IL6 AUH CPNE8 TSPAN14 MTCH2 TSPAN10 HSPA1A KLF3 HBEGF GID4 CSNK2A2 TMEM208 HIC1 FZD6 NHLRC3 C1QTNF6 PHACTR4 CAPN3 OSTN CTSB ITPK1 SFRP4 F3 NSMCE4A PRKAR1A DNAL1 STAM2 TMTC1 MTIF2 MANBA CCDC112 EXTL2 UNG PRRG3 SYNE3 CARS1 EIF4EBP2 CFHR1 MTO1 FADS2 NR4A1 ABRAXAS1 B4GALNT1 FERMT2 ANOS1 RUBCNL IRAK3 NFIA SLC26A2 NEFM TLE1 EEF2K RNF185 CDKL3 SBSN MDFIC RARS2 LACC1 PPA2 IGFBP7 CCBE1 NOVA1 ZNF891 MARF1 HACD4 PLSCR4 IGIP NOD1 AKAP12 PLCL2 LRFN4 DPY19L1 CUL4B GOLGA6L4 CHSY3 RPS21 ADIPOR1 CD4 COXFA4L2 TPMT RPL12 RAB31 TRAF4 TOMM40L GAS2L3 FAM107A HSPA13 SAMD9L ZSCAN29 VASN CRIPT MAML1 KIAA1755 SPCS1 PRX NNT TTC33 DOCK10 CEND1 VSTM2L ZNF32 FAT1 C2CD4A CYTH3 DPYD TMEM107 TCTN3 PLXNA4 CEP164 FAM217B TRIM66 MKS1 PXMP4 COL6A1 MAP3K14 GJC2 RFFL LUM AP3B2 SCN8A PDGFD SCG5 TGFB1I1 STPG1 COQ10B PDGFA BHLHE40 WDR26 XAF1 RAB3IL1 PODXL2 LRIG1 STEAP2 CXCL6 SCARA5 PAMR1 PGM5 PHTF2 RNF13 PAQR5 ACBD5 CEP19 DPYSL4 CHMP1B TYMP GPCPD1 RAB28 G6PD CPED1 YWHAH STX17 EGLN1 IRX6 NUCKS1 LAMP2 SNX4 SNX30 IER5 CNPY3 RPL26 NECTIN3 SNTB1 CRIP2 CLMP TNFSF13B MICB STARD9 CLCN5 LRRK1 OAS2 FAAP20 LIFR CCN5 TSPAN13 IER3IP1 RFWD3 PDE3A GNE MIMS2 DIRAS3 NDUFA5 AQP3 LSM4 SFRP1 SLCO2B1 CDCA7L GRAMD1A ZNF699 STK32C ZBTB46 GMPS PANX2 THOC7 ERBIN FGF7 PKD1L2 ADAMTS3 SET RAB27A ZNF697 TWIST1 COL4A1 SRRM3 ABCA2 RMND5B VANGL1 SLC30A1 MAPKAP1 SEMA4F CLINT1 SYTL2 EZH1 ARV1 INSYN1 TMEM229B ZNRF2 TTC28 UBE2J1 EHD3 DISC1 FOSL1 SIGMAR1 PTPN13 ACAN RSAD1 IRF1 ELOVL4 GPX3 NRXN2 NFATC2IP ATRAID FASN APAF1 MED20 RASL12 OAS3 PFKM ADAMTSL4 RELL1 SUN2 ANAPC13 RASGEF1A TXNDC16 SCUBE3 MAFF PLA2G4C MTFMT RMDN1 HACD2 HAS2 PITX1 ATXN7L3B CFD CKS1B ST6GALNAC2 GPR88 FILIP1 PURB PXDNL CBR3 TRIM29 TARBP1 ROBO3 MREG LAMA2 RAB39B SMC6 PAQR8 BBC3 MAPK8IP3 ABHD6 LRRN4CL SLC25A43 CMPK2 MTCL3 XYLT2 MFSD6 MAPK10 PRKAR2A DYRK2 CYB561 SSTR2 PWWP2B ABCA8 SHANK3 MGAT5B C1QTNF5 ADAMTS6 SYNCRIP MYO5A PRNP TSHZ3 TMED5 FBXO30 UBE2D4 PNO1 CDKN2B DUSP19 SLC18B1 SDK1 MAP1B RSPO2 FAM180B SIAH1 MSMP MOXD1 RAD54L2 HCN2 CHRNA3 GLRX5 PCSK1 MTMR12 PDE4D DTX3L UBE2E1 NKAIN1 MARCKS ABCB10 KCNB1 CPD ZFHX3 EXOSC1 CHD7 CYP4F11 HTRA3 ZNF622 TVP23B FLVCR1 IL21R AKR1B10 KPNA3 ASL RNF213 TMEM184C TNXB GAS2L1 SWAP70 MRPS10 CPLX1 SHMT1 LIF PLIN2 BIN1 LARP1 ZNF575 TRIM69 NCK2 MICALL2 ERCC6 RO60 MINPP1 MRPS35 OAS1 RASSF9 MOB3C SNN IQSEC1 MRPS7 LOX CMTM4 RBM14-RBM4 KCNC4 PLPP4 MLXIPL MSX1 SLC71A2 SMARCC1 SIK2 IL6R IFIH1 PVR DDI2 FKBP9 PDCD4 BAHCC1 ADAM19 TAX1BP1 KHNYN ZFP62 VPS37C KLHL8 NR4A2 TIGD5 EFL1 STAM PRPF40B FAM124A ZCCHC3 ADAM33 FBXL16 ETFA C1GALT1 ZNF746 ZNF844 BCAT1 HOMER2 ABCC1 CNIH1 LLGL1 SPINK1 SLC16A2 BFAR ADAMTS7 NET1 FAM171B CNPY2 SLC6A6 OMA1 SV2A GRAMD1B TMEM54 ME2 PYGO1 TECPR2 TNFAIP6 ADAT1 BIVM-ERCC5 SAMD4A DUSP1 KCNK3 MRPL28 HSD17B4 PAFAH1B3 PTPRO ZBTB42 OSBPL3 ABCA13 SERTAD1 KAT2B PEG10 CYB5A TRIM7 VOPP1 CRYBG1 GCA HMGN4 ABHD14A-ACY1 TRIM21 C1S IL16 RIN3 ARHGEF3 COL21A1 RAP2B GJB2 UVSSA TMEM25 SOX8 SHE DENND2D ADAMTS10 CEBPA LRRC4C PTPN18 ADAMTSL3 TBC1D2B ZNF281 SCARA3 KCP PPP1R26 POSTN ADM SGCB OPN3 ICMT PALM LONRF3 KCNK15 ZBTB7C KCTD9 CLDN11 FRAS1 STMN3 MMP24 ZNF462 KCNH1 FUT8 ANXA1 P2RX6 FOXC1 LAMA5 SLC41A3 RHOB PDGFRA OXCT1 PPIF CDH13 RNFT1 IGSF9B FBXL12 SLC17A9 ALCAM RHOD ABLIM3 ARMCX6 IRAK2 C2CD2 PLEKHF2 SOX5 MROH7 PDP1 NOMO3 RALGDS ASNS SLC43A1 NMRK1 NKIRAS2 MESD CERS6 ABCA9 CCNDBP1 AMOTL1 DERA CDC27 ITIH5 ZC3H4 NPTX2 EBF1 NOP14 ZNF33B AXIN2 EIF4B AGFG2 HRCT1 SYDE2 IFIT2 ARMH3 PGGHG PLEKHA6 PRDM1 STX2 ISG15 EIF2B2 CADM1 ABHD5 MCF2L ARHGAP27 NOG TMEM192 TNC ZNF583 CXCL2 DCPS SYT11 TTC19 NAGLU ARHGAP33 GDF6 DGKI CARHSP1 NT5C3B BTN2A2 RAVER1 GCNT3 PCBD2 ATP9A PSG1 CYS1 ELMO1 TBX3 SSR3 ITGA11 PMVK CPSF1 FAM89B TGM5 YJU2 SRD5A1 ABCD1 E2F7 OLFM1 OTUD4 LBP HSDL2 JCAD CNEP1R1 EDNRB ADAMTS1 PCDHGA11 PPTC7 UNC13A NT5E WNT5A ADH1B LIMS2 ELOVL5 PALMD CWC25 TBPL1 TNFRSF11B RNPEPL1 SIRT7 FLRT2 VMO1 CAPZA1 SLC35A1 SCD BIRC3 DPCD MCHR1 SCN3B ANXA10 CILK1 NFE2L3 BTG2 TRIM74 PDLIM3 ANKRD37 FGL2 PLTP GULP1 MT2A RXFP1 GPRC5C SLC24A3 UFL1 EML2 PKN1 TMEM158 AMD1 CCDC159 LRRC15 SNAPC3 PHKA1 ITGB3 CCDC69 KCNJ6 LZIC FAM20A HLF SLC17A5 RPS6KA1 S100A11 COL15A1 DERL1 RARG GNA14 USP46 RBP4 LMLN FNDC4 HPSE HMGB2 ESCO1 IL11RA DIRAS2 BET1 EGFL7 ERAP2 YWHAZ LYSMD4 UNC5CL SLC8B1 SLC6A2 UNC45A TCF7 CXorf38 RYBP AQP7 PPP1R12A GHR PIP5K1C C1GALT1C1 TSPAN11 SLC29A1 MKNK2 CPZ ZNF516 OBSL1 IAH1 TSLIG3A RNF20 PRPSAP2 RSRC1 RALGAPA2 RPS11 TSC22D2 SALL2 ARHGAP28 ADAM12 IQCE RUNDC3A NEGR1 FIBP SATB2 CYP2U1 ZFPM2 TMEM176B MYOM1 PLA2G15 ETS2 KIAA0513 ZNF469 ABHD18 HMGN1 NNMT MCMBP IMPDH1 SFXN4 DLK1 KCNAB1 GBP4 HELZ WBP4 NABP1 BACE2 SUSD1 ACTR8 HJURP PID1 NOSTRIN ADAM23 PANK3 ANGPT1 BCAM MAST4 HMGXB4 RFX5 SMC4 IL32 SOCS3 ACAT2 UBE2E3 LRRTM2 JARID2 YPEL2 HDLBP HSPA4 KLF8 HAS1 CCDC92 ARNT PARP14 SNX18 RASA2 IFT27 PAAF1 CEBPG AGRN SLC7A14 ASAP1 GATAD1 COLEC12 WBP1L FAM177A1 AMPH SLC31A1 CAVIN2 GEMIN5 KCNJ15 PGM2L1 ARFGAP3 DDB2 BAALC BDNF AP2B1 GREM2 GEM FAM43A FBXL14 SHANK2 GAREM2 LAMC1 ARPC4 HYI TET3 ARMH4 RUSF1 CLN8 DPP8 SLC13A3 AGL KLHL28 GPATCH2L SGIP1 DNAJC12 LRRC8D ACBD3 PRG4 UBE2K KCNIP3 ARC CELF2 EBF2 PCDH9 PTGER2 UBAP1 ARL9 FMNL1 NUP50 ZBTB41 MIPOL1 DGKA BLMH KLHL9 FSD1L HERC6 BLVRB HERC3 TMEM198 TMEM151A DDX60 NFKB1 NTRK2 ASPA GPR137C HOXC11 PLPPR4 CYB5B TNFSF12-TNFSF13 CRISPLD1 PELI2 HILPDA BRINP1 MAP3K3 NEO1 FRZB RTL5 KITLG CA9 NTN4 ADAM22 MT1F ABCB7 SMAP1 SLC4A7 FUCA1 PAQR3 PITPNC1 DAXX TMEM38A HLTF BHMT2 TNFRSF19 FZD4 PTX3 BMERB1 C17orf58 MRGBP CHST3 CINP FAXDC2 SERINC2 SCN1A L1CAM SHISAL1 DNAJB9 RAB8B LONRF1 SYT7 GLIS2 MEOX1 EIF2AK3 AGPAT5 GSTM5 WNT5B ALDH3A1 EXOSC6 RSKR ZNF347 WFS1 PPL PCYOX1 PDE4A MNT NDUFA7 MAGT1 CADM3 CEP170B LRRC17 PHLDB1 VWCE PIP5K1A GTF2E2 TNFSF12 ATP11A UCHL1 FER1L6 BAIAP2L1 PRKCD PAPPA2 RBM43 B4GALT1 RPL7L1 ALDH1A2 AHRR IRS1 PEX13 CCL2 EGFL8 MRAP2 NSL1 EML4 ABRACL LOC102724200 MRPL12 SDHD CCDC47 COX7C EMC1 DELE1 FOXK2 SEPTIN11 LIMCH1 PIGK RASL10B CAT C4orf46 LY96 CTDSPL PDSS2 ANGPTL1 MGLL ENC1 PSAT1 PAPLN IFIT3 FNDC10 MIER1 ZC4H2 BTBD2 LAMA3 GOT2 RRAS MAN2A1 ANKRD35 GFRA1 BMP2K ZBTB1 PGD GALNT12 KLHL24 LRRC3 B3GAT3 GNG12 RWDD4 TPM2 MYBBP1A TRO IFIT1 DNAJC8 TRIM37 ANKRD65 TMEM220 FCHO2 R3HDM4 TMX3 HSPA4L ZIC4 ZNF592 MIS18A ZSWIM9 FUBP3 CREB3L1 NEFL HSPE1-MOB4 SPAST SYP MORC3 C1QL1 GDNF ERFE SGK1 PLA2G12A ARHGEF37 ADAM15 LNX1 AKR1C2 NIP7 VASH1 RGS17 PCDHB7 STYX PC LAYN TMUB1 FLYWCH1 CNTNAP1 UTP14A GPM6B RAMP3 RAP2C CELSR1 S100PBP INPP4B CIT NTN1 CPB1 FAM120B SMPD3 RNGTT CMTM6 CCNC PI4K2B MYBPH ZDHHC6 ACTB COTL1 CCDC191 FKBP11 IMP3 GOLT1B RADIL PCDHB5 CCL5 KCNJ8 MAFG NPTN KLF11 FBLIM1 FOXO4 ADTRP GAPVD1 TMEM144 ARL13B RPL22 LTN1 NGF PPP6R3 SGCD NEDD4 ITPR1 PPP1R13L RPL23 ZNF688 GBA1 NOL3 LNPEP GSR CEP15 ZC3H12C SAMD5 TRPS1 CPE FZD8 DLG5 TRIQK XRCC5 HOXA10 LEPROTL1 JADE3 NRROS CYP51A1 APOD SLC6A8 NHSL2 TGOLN2 PRELID3B DPY19L3 PAK2 OMD CD46 ANKRD29 CEP135 GNA13 CSGALNACT1 TRAP1 GOLIM4 DSEL GPRASP1 ARL2 GALC HCFC2 CCN3 DOCK5 NKIRAS1 TMEM134 BARX1 NDP BEND7 PTGFRN XIAP IDO1 PDK3 NEK10 CD83 FBLN1 MMP11 LIPA DOK1 LHFPL2 CSRP1 SLC7A11 FAR2 LMTK2 AP1G1 PABPC4 MXI1 PLEKHM2 AKAP9 TNKS2 PLXDC1 SLC9A7 ZC3H15 NAALADL2 SELENON SEL1L3 PAFAH1B2 ORC5 MAP7D3 KDELR1 GLRB TMEM154 ANK3 DHFR TXLNG SPA17 PIM1 SLC25A51 ARPC5 LDHB ACLY DENND5B PTGES NRCAM ACE TET2 NPIPB5 MLXIP DENND1B ITGA6 RMND5A SFXN1 WASL SYPL1 CUTA CFH CHGB ARMC9 ACTA2 ZDHHC1 YAP1 CCNK MAP1LC3B RUBCN MAP6 SLC16A14 FTL ZNF273 ASAH1 POGLUT1 NEDD4L SESN3 SLC12A2 LSM14A SEPHS2 GBP1 RCAN1 OSTC FST TRAF3IP2 TRIM16 GOPC CDKN1C FANCC DOCK4 LRP4 MTMR6 DUSP5 ATPAF1 LOXL4 KIF3B PITPNB
